Paper: PMC10020527
Gene lists read by software from the paper's tables and supplementary files (Rummagene). Names were converted to human gene symbols, whatever the organism studied; row order is not kept.

Column: Table2.docx-0-Supplementary_Table_S1_Univariate_Cox_proportional_hazard_regression_results_for_significant_m6A-related_genes_FDR_0_05
Caption: Click here for additional data file
Genes (56): ADGRA3, AP1G2, AP3B1, CDK5RAP2, CHEK1, CLCC1, CLINT1, CLIP3, CLK1, CNOT3, DCTN1, ERI1, ETF1, FAM135A, FKBP15, GOLGA2, GSPT1, HMGXB4, ING5, KCTD7, MACIR, MCCC2, MECP2, MRPS27, MYB, NCAPG, NEK9, NUDCD2, NUP54, PDCD6IP, PHF21A, PI4K2B, PIGF, PMM2, PPP1R35, PSMD12, RBM7, SENP8, SFPQ, SFSWAP, SH3D19, SLC12A2, SLC25A24, SLC25A53, SLC30A9, SPA17, SRSF3, STRN4, TAF6, TAOK2, UBE2H, UBP1, USP53, VPS39, ZNF142, ZNF248
